Paper: PMC11588653
Source: Rummagene, which extracts columns of genes from supplementary tables. Genes are given as human symbols even where the study used another organism, and not in the table's order.

Column: 41375_2024_2394_MOESM3_ESM.xlsx-AM_ChIP_seq-SYMBOL
Genes (1149): A1BG, ABI1, ABI2, ABRACL, ABRAXAS2, ACAP2, ACAP3, ACOX3, ACTN1, ACTR2, ACTR3, ACYP2, ADAT1, ADGB, ADORA1, ADORA2A, ADPRH, AEN, AFF4, AFG1L, AFG3L2, AGBL5, AGO3, AGTRAP, AKIP1, AKIRIN1, AKNA, ALDH1A2, ALDH1L2, ALDH9A1, ALDOA, ALG10B, ALG3, ANAPC11, ANKRD13D, ANKRD18B, ANKRD24, ANKRD36, ANKRD37, ANKRD54, ANTKMT, AP2A1, AP2B1, AP4E1, APPL2, APRT, AREL1, ARF3, ARF6, ARFIP1, ARHGAP1, ARHGAP30, ARHGDIA, ARHGDIB, ARHGEF1, ARID1B, ARID3B, ARID5A, ARIH2, ARL6IP4, ARL8A, ARMC10, ARMC5, ARPC2, ARPC3, ARPC4-TTLL3, ASAH2B, ASB1, ASNS, ASPRV1, ASPSCR1, ASXL1, ATF1, ATF4, ATG101, ATG16L1, ATP1B1, ATP6V0A2, ATP6V1H, ATRAID, ATXN7, AVL9, AZI2, AZIN1, B3GALT9, BAG1, BAG3, BAG5, BARD1, BAZ2A, BBC3, BBIP1, BCAS3, BCDIN3D, BCL2L1, BCL2L13, BCL3, BCOR, BHLHE40, BIN2, BIRC6, BLOC1S6, BLTP1, BRD9, BRIX1, BROX, BTAF1, BUD31, BZW1, C11orf96, C16orf46, C19orf12, C1QTNF3, C1orf122, C1orf52, C20orf203, C2orf69, C5AR2, C6orf52, CAAP1, CABIN1, CACNG6, CACYBP, CALU, CAMK2G, CAP1, CAPRIN1, CARD8, CBFA2T3, CBFB, CCAR2, CCDC106, CCDC18, CCDC200, CCDC50, CCDC71, CCDC85B, CCDC9, CCDC97, CCND3, CCNG2, CCNL1, CCT2, CD164, CD300A, CD33, CDC37L1, CDC42BPG, CDC42SE1, CDH23, CDK10, CDK11B, CDK17, CDKL1, CDKN2AIP, CELF2, CENPX, CEP135, CEP164, CEPT1, CFAP298-TCP10L, CFAP45, CFAP97, CFLAR, CGGBP1, CHCHD6, CHCT1, CHD9, CHERP, CHMP2A, CHMP3, CHMP7, CHORDC1, CHPF, CHPF2, CHRAC1, CHRM4, CHST13, CHST2, CHURC1-FNTB, CIB2, CISH, CLASRP, CLBA1, CLDN9, CLPTM1, CLTC, CMTM7, CNOT11, CNPY3, CNRIP1, COMMD5, COMT, COP1, COPA, COPS7A, COPZ1, COQ8A, CORO7, CORO7-PAM16, COX20, COX4I1, CPEB3, CPXM1, CRABP2, CRADD, CRBN, CREB1, CREBRF, CREBZF, CRK, CSGALNACT2, CST3, CSTB, CTBP2, CTDSP1, CTF1, CTNNB1, CTSO, CTTN, CUL2, CUL4B, CWC22, CWH43, CXXC5, CYBC1, CYP4V2, CYTH2, CZIB, DBN1, DCAF12, DCAF13, DCAF15, DCLRE1C, DCUN1D4, DDA1, DDOST, DDX17, DDX23, DDX3X, DDX50, DDX54, DDX59, DEFB115, DELE1, DENND6B, DERL1, DET1, DGLUCY, DGUOK, DHPS, DIABLO, DIAPH3, DIP2B, DISC1, DNAAF2, DNAH7, DNAJA1, DNAJB12, DNAJB2, DNAJC5B, DNM1, DNMT1, DNTTIP2, DOCK2, DOCK8, DPF3, DPM2, DPP8, DPY19L3, DPY19L4, DPYSL2, DSCC1, DUSP10, DVL3, DYNLT4, E2F2, E2F3, ECE1, ECHDC1, ECT2, EDEM1, EEF1D, EGFL7, EHD2, EHD3, EIF1, EIF2S2, EIF3A, EIF3K, EIF4A2, EIF4G1, EIF6, ELF2, ELK4, ELMO1, ELOVL1, ELOVL6, EMB, EME2, EMID1, EML2, EML3, EPN1, EPOR, ERAP1, ERCC1, ERF, ERLIN2, ERMARD, ERP29, ERVK3-1, ESCO1, ESYT2, ETS2, ETV2, ETV3, ETV5, EVL, EXOC5, EXOC7, EXOSC4, EXTL2, EZH2, F11R, F2RL3, FAAP20, FAF1, FAM110A, FAM156A, FAM156B, FAM174B, FAM187B, FAM204A, FAM90A1, FAM91A1, FANCI, FAR1, FAS, FASTKD4, FBRSL1, FCGR2A, FCGRT, FCHSD2, FEM1B, FERMT3, FEV, FGFBP3, FHL3, FIRRM, FKBP5, FLNA, FOXJ2, FOXL2NB, FOXN2, FOXO3, FOXP1, FPGS, FTH1, FUCA1, FUCA2, FYRD1, FYTTD1, G3BP2, GAD1, GALNT6, GANC, GATAD2A, GBA2, GCN1, GDAP2, GDI2, GDPD5, GEMIN8, GEN1, GFI1B, GFUS, GGA1, GGT7, GIT2, GLB1L, GLI4, GLIS2, GLO1, GLS, GLUD1, GLYCTK, GMDS, GMFB, GMFG, GMPR2, GNAI3, GNG5, GOLGA3, GOLGA5, GOLT1B, GOSR2, GPATCH2L, GPCPD1, GPR108, GPR137, GPR160, GPR61, GRB2, GSG1, GSK3B, GSKIP, GTF2H1, GUCD1, GYG1, H2AJ, H2AZ1, H2BC12, H3-3A, HCN1, HCST, HDAC1, HDDC2, HDHD2, HECTD1, HELQ, HES1, HEY2, HHEX, HIPK3, HIRA, HIVEP3, HK1, HLCS, HMG20A, HMGN1, HMGN2, HNRNPA3, HNRNPAB, HNRNPF, HNRNPH1, HNRNPL, HNRNPLL, HNRNPUL1, HSP90AB1, HSPA8, HSPA9, HSPD1, ICAM1, ICAM2, IER2, IFT74, IFT80, IKZF4, IL18R1, IL1RAP, IL27RA, IL4R, INAFM1, ING1, ING5, INTS1, INTS13, IPO7, IRS1, IRS2, ISLR2, ISY1, ITCH, ITGA4, ITGB1BP1, ITPRIP, ITSN2, JAK1, JAK2, JARID2, JMJD6, JOSD2, KAT5, KAT6A, KAZALD1, KBTBD2, KCNK13, KCNN4, KCTD10, KCTD15, KDM4B, KDM5A, KIF5B, KIF9, KLF12, KLHDC2, KLHDC4, KLHL24, KMT2B, KMT5A, KMT5B, KYAT1, LAMC1, LARP1B, LAT, LBR, LCLAT1, LDAH, LDB1, LDHA, LDLRAD4, LEMD3, LEPROTL1, LIMD2, LIPT1, LITAF, LOC102723750, LOC105369669, LRCH3, LRIF1, LRRC20, LRRC57, LRRC61, LSM1, LSM4, LTO1, LY6E, LY75-CD302, LYL1, MADD, MAGEF1, MAGI1, MAGI3, MAML3, MAN1C1, MANBAL, MAP1LC3B2, MAP2K2, MAP3K13, MAP3K7, MAP4K4, MAP7, MAPK8IP3, MAPKAP1, MARK4, MAST2, MCAT, MCCC1, MCM4, MCM7, MCTP2, MEAF6, MEF2A, MEIG1, METTL21A, METTL23, METTL25B, MFAP1, MFNG, MGAT1, MGST2, MICOS10-NBL1, MIDEAS, MIER1, MIMS1, MINDY3, MLKL, MLX, MMAA, MOAP1, MOCS3, MON1B, MORC3, MPZL3, MRPL24, MRPL34, MRPS28, MSRA, MTA1, MTDH, MTG2, MTMR14, MTMR9, MTRF1L, MUL1, MVB12A, MYL12A, MYL12B, MYL5, MYOM2, N4BP2, NAT14, NBEAL2, NCAPD2, NCBP2, NCOA2, NCOR2, NCR3LG1, NDUFS3, NECTIN2, NEDD1, NF2, NFATC1, NFIB, NFKB2, NFKBIZ, NGFR, NHLRC2, NIBAN3, NOSIP, NPTX1, NR1H2, NR4A2, NR5A1, NSD3, NSUN2, NT5C, NTAQ1, NUCLEOLIN, NUDT19, NUDT6, NUP54, NUTM1, OARD1, ODAD1, ODAD3, ODF1, ODF2, OGA, OGFOD2, OPA1, OR11H1, OR11H12, ORC2, OSM, OSTM1, OTUD7B, OXSR1, P2RX1, P4HB, PAFAH1B2, PAIP2, PANK2, PARK7, PATL1, PC, PCK2, PCTP, PCYT2, PDCD4, PDCD6, PDE12, PDLIM7, PDSS1, PECR, PEX2, PEX6, PEX7, PFN1, PFN2, PGS1, PHF19, PHF7, PHIP, PHKB, PIK3C2B, PIK3CA, PIK3IP1, PIKFYVE, PIP4P2, PISD, PITPNM2, PLEC, PLEKHA3, PLEKHG2, PLGRKT, PLS3, PLSCR1, PLVAP, PLXND1, PNKP, PNRC2, POGK, POLDIP3, POLR1B, POLR2H, POLR3H, POMP, POTEA, PPAN, PPARD, PPCDC, PPID, PPIG, PPIL2, PPIL4, PPM1G, PPP1R12A, PPP1R15B, PPP1R16A, PPP1R16B, PPP1R9B, PPP2R1A, PPP2R3C, PPP2R5A, PPP3CA, PPP4C, PPP6C, PPTC7, PRKAA1, PRKAG1, PRKAR1A, PRKD2, PRMT2IP, PRMT3, PRODH2, PROS1, PROSER3, PRP4K, PRPF38B, PRR5L, PRRC2B, PSMA8, PSMB1, PSMD12, PSMD13, PSMD2, PTBP3, PTER, PTGES, PTGS1, PTK2, PTK2B, PTP4A1, PTP4A3, PTPN11, PTPN18, PTPN23, PTPN6, PTPRH, PTRHD1, QPRT, QSER1, RAB11FIP1, RAB1B, RAB32, RAB5IF, RAB6C, RABEP2, RABGGTA, RABIF, RAC2, RACK1, RAD23A, RAD52, RAI14, RARA, RASGRP2, RASIP1, RASSF2, RAVER1, RBCK1, RBL2, RBM22, RCOR1, REPIN1, RER1, REX1BD, REXO4, RFC4, RFESD, RGL2, RHNO1, RHOBTB3, RIC1, RIMBP3B, RIPOR3, RNF121, RNF166, RNF4, RNF44, ROCK1, RPA2, RPF2, RPIA, RPL10, RPL15, RPL28, RPL32, RPL6, RPL8, RPN1, RPS14, RPS19, RPS21, RPS26, RPS27, RPS6KA1, RPSA, RRAGA, RRP12, RTRAF, RUSF1, RWDD2B, RXYLT1, S100PBP, SAG, SAMD14, SAMD4A, SAMD8, SART1, SAXO4, SCAMP3, SCAMP4, SCFD1, SCFD2, SCUBE1, SCYL3, SDE2, SEC14L1, SEC16A, SECISBP2, SELENON, SELENOS, SENP1, SENP7, SERP1, SERPINB1, SERPINB8, SERTAD1, SETD7, SETX, SF3A1, SFSWAP, SFT2D3, SH2B3, SH3BGRL3, SH3BP2, SH3PXD2A, SHANK3, SHC1, SIPA1, SKI, SLAIN2, SLC10A2, SLC1A5, SLC25A26, SLC25A46, SLC25A6, SLC30A6, SLC33A2, SLC35B1, SLC35D1, SLC35E1, SLC35F6, SLC35H1, SLC38A11, SLC38A2, SLC39A10, SLC39A11, SLC39A6, SLC39A9, SLC3A2, SLC44A2, SLC50A1, SLC75A1, SLC7A10, SLCO4A1, SLURP1, SMAP1, SMARCA2, SMARCAD1, SMC1A, SMG7, SMUG1, SMYD2, SMYD5, SNF8, SNIP1, SNRNP35, SNRPA1, SNRPB, SNRPB2, SNRPC, SNRPD1, SNU13, SNUPN, SNX1, SNX3, SP2, SP3, SPAG6, SPATA33, SPATS2, SPCS1, SPCS3, SPI1, SPOUT1, SPPL2A, SPRED1, SPRED2, SPRY2, SRP9, SRPRA, SRSF5, SS18, ST3GAL1, ST8SIA6, STAT1, STAT3, STAT6, STAU1, STK10, STK11IP, STK24, STK35, STK40, STRN, STRN4, STX5, STXBP5, SUB1, SUDS3, SUFU, SUPT3H, SUPT4H1, SUPT5H, SURF4, SURF6, SYNJ2, SYT2, SYVN1, TAF1B, TANK, TASOR2, TBC1D14, TBC1D4, TBK1, TBKBP1, TCF20, TCF4, TCOF1, TET3, TEX10, TFCP2, TGFA, TGFB1, TGFBR2, TGOLN2, THAP1, TIAL1, TIMM23, TIMM23B, TINF2, TIPARP, TKFC, TLN2, TLNRD1, TM2D3, TM6SF1, TM7SF3, TM9SF1, TMBIM4, TMBIM6, TMED8, TMEM131L, TMEM170A, TMEM216, TMEM223, TMEM225B, TMEM230, TMEM39B, TMEM51, TMEM62, TMEM72, TMEM87B, TMEM91, TMIGD3, TNNI3, TNPO3, TNRC6A, TOMM6, TOR1A, TOR1B, TOR4A, TP53BP2, TPBG, TPD52L2, TPK1, TPM1, TPM3, TPRA1, TPRG1L, TPSD1, TPTE, TRA2B, TRAF1, TRAPPC10, TRAPPC14, TRERF1, TRIM11, TRIM25, TRIM41, TRIM44, TRIM58, TRIM8, TRIP12, TRIR, TRMT6, TRNT1, TSEN54, TSG101, TSPAN4, TSSC4, TSSK3, TTC12, TTF1, TTPAL, TUBA4A, TUT4, TUT7, TWF1, TXLNA, TXN2, U2AF1, U2AF2, UBA2, UBA52, UBC, UBE2B, UBE2I, UBE2Q1, UBE2V2, UBE4A, UBFD1, UBIAD1, UBLCP1, UBR1, UBXN2B, UBXN8, UFD1, UGGT1, UGP2, UHMK1, UIMC1, ULBP2, UNC50, UNC93B1, URM1, USE1, USP33, USP39, USP4, USP48, UTP18, VASP, VDAC3, VPS16, VPS26C, VPS37B, VPS37C, WASF1, WBP2, WDR1, WDR37, WDR45, WDR45B, WDR55, WDR90, WDR93, WEE1, WFS1, WRNIP1, WT1, XKR8, XPNPEP1, XPO6, XRCC5, XRN2, YAP1, YBEY, YJEFN3, YJU2, YTHDC1, YTHDF2, YWHAB, YWHAZ, YY1, ZBED5, ZBTB2, ZBTB21, ZBTB37, ZBTB45, ZC3H11A, ZC3H12C, ZC3H18, ZC3HAV1, ZFAND3, ZFAT, ZFC3H1, ZFP14, ZFP36, ZFPM1, ZMAT3, ZMYND8, ZNF136, ZNF180, ZNF181, ZNF20, ZNF239, ZNF24, ZNF251, ZNF263, ZNF274, ZNF276, ZNF335, ZNF34, ZNF384, ZNF397, ZNF407, ZNF410, ZNF425, ZNF45, ZNF470-DT, ZNF473, ZNF487, ZNF507, ZNF518A, ZNF530, ZNF549, ZNF558, ZNF596, ZNF621, ZNF622, ZNF623, ZNF627, ZNF629, ZNF653, ZNF668, ZNF687, ZNF69, ZNF696, ZNF7, ZNF707, ZNF75A, ZNF763, ZNF77, ZNF778, ZNF787, ZNF792, ZNF805, ZNF837, ZNF875, ZNRD2, ZSCAN25, ZWILCH, ZZEF1, ZZZ3

Column: 41375_2024_2394_MOESM3_ESM.xlsx-AM_ChIP_seq-ENSEMBL
Genes (1144): A1BG, ABI1, ABI2, ABRACL, ABRAXAS2, ACAP2, ACAP3, ACOX3, ACTN1, ACTR2, ACTR3, ACYP2, ADAT1, ADGB, ADORA1, ADORA2A, ADPRH, AEN, AFF4, AFG1L, AFG3L2, AGBL5, AGO3, AGTRAP, AKIP1, AKIRIN1, AKNA, ALDH1A2, ALDH1L2, ALDH9A1, ALDOA, ALG10B, ALG3, ANAPC11, ANKRD13D, ANKRD18B, ANKRD24, ANKRD36, ANKRD37, ANKRD54, ANTKMT, AP2A1, AP2B1, AP4E1, APPL2, APRT, AREL1, ARF3, ARF6, ARFIP1, ARHGAP1, ARHGAP30, ARHGDIA, ARHGDIB, ARHGEF1, ARID1B, ARID3B, ARID5A, ARIH2, ARL6IP4, ARL8A, ARMC10, ARMC5, ARPC2, ARPC3, ARPC4-TTLL3, ASAH2B, ASB1, ASNS, ASPSCR1, ASXL1, ATF1, ATF4, ATG101, ATG16L1, ATP1B1, ATP6V0A2, ATP6V1H, ATRAID, ATXN7, AVL9, AZI2, AZIN1, B3GALT9, BAG1, BAG3, BAG5, BARD1, BAZ2A, BBC3, BBIP1, BCAS3, BCDIN3D, BCL2L1, BCL2L13, BCL3, BCOR, BHLHE40, BIN2, BIRC6, BLOC1S6, BLTP1, BRD9, BRIX1, BROX, BTAF1, BUD31, BZW1, C11orf96, C16orf46, C19orf12, C1QTNF3, C1orf122, C1orf52, C20orf203, C2orf69, C5AR2, C6orf52, CAAP1, CABIN1, CACNG6, CACYBP, CALU, CAMK2G, CAP1, CAPRIN1, CARD8, CBFA2T3, CBFB, CCAR2, CCDC106, CCDC18, CCDC200, CCDC50, CCDC71, CCDC85B, CCDC9, CCDC97, CCND3, CCNG2, CCNL1, CCT2, CD164, CD300A, CD33, CDC37L1, CDC42BPG, CDC42SE1, CDH23, CDK10, CDK11B, CDK17, CDKL1, CDKN2AIP, CELF2, CENPX, CEP135, CEP164, CEPT1, CFAP298-TCP10L, CFAP45, CFAP97, CFLAR, CGGBP1, CHCHD6, CHCT1, CHD9, CHERP, CHMP2A, CHMP3, CHMP7, CHORDC1, CHPF, CHPF2, CHRAC1, CHRM4, CHST13, CHST2, CHURC1-FNTB, CIB2, CISH, CLASRP, CLBA1, CLDN9, CLPTM1, CLTC, CMTM7, CNOT11, CNPY3, CNRIP1, COMMD5, COMT, COP1, COPA, COPS7A, COPZ1, COQ8A, CORO7, CORO7-PAM16, COX20, COX4I1, CPEB3, CPXM1, CRABP2, CRADD, CRBN, CREB1, CREBRF, CREBZF, CRK, CSGALNACT2, CST3, CSTB, CTBP2, CTDSP1, CTF1, CTNNB1, CTSO, CTTN, CUL2, CUL4B, CWC22, CWH43, CXXC5, CYBC1, CYP4V2, CYTH2, CZIB, DBN1, DCAF12, DCAF13, DCAF15, DCLRE1C, DCUN1D4, DDA1, DDOST, DDX17, DDX23, DDX3X, DDX50, DDX54, DDX59, DEFB115, DELE1, DENND6B, DERL1, DET1, DGLUCY, DGUOK, DHPS, DIABLO, DIAPH3, DIP2B, DISC1, DNAAF2, DNAH7, DNAJA1, DNAJB12, DNAJB2, DNAJC5B, DNM1, DNMT1, DNTTIP2, DOCK2, DOCK8, DPF3, DPM2, DPP8, DPY19L3, DPY19L4, DPYSL2, DSCC1, DUSP10, DVL3, DYNLT4, E2F2, E2F3, ECE1, ECHDC1, ECT2, EDEM1, EEF1D, EGFL7, EHD2, EHD3, EIF1, EIF2S2, EIF3A, EIF3K, EIF4A2, EIF4G1, EIF6, ELF2, ELK4, ELMO1, ELOVL1, ELOVL6, EMB, EME2, EMID1, EML2, EML3, EPN1, EPOR, ERAP1, ERCC1, ERF, ERLIN2, ERMARD, ERP29, ERVK3-1, ESCO1, ESYT2, ETS2, ETV2, ETV3, ETV5, EVL, EXOC5, EXOC7, EXOSC4, EXTL2, EZH2, F11R, F2RL3, FAAP20, FAF1, FAM110A, FAM156A, FAM156B, FAM174B, FAM187B, FAM204A, FAM90A1, FAM91A1, FANCI, FAR1, FAS, FASTKD4, FBRSL1, FCGR2A, FCGRT, FCHSD2, FEM1B, FERMT3, FEV, FGFBP3, FHL3, FIRRM, FKBP5, FLNA, FOXJ2, FOXL2NB, FOXN2, FOXO3, FOXP1, FPGS, FTH1, FUCA1, FUCA2, FYRD1, FYTTD1, G3BP2, GAD1, GALNT6, GANC, GATAD2A, GBA2, GCN1, GDAP2, GDI2, GDPD5, GEMIN8, GEN1, GFI1B, GFUS, GGA1, GGT7, GIT2, GLB1L, GLI4, GLIS2, GLO1, GLS, GLUD1, GLYCTK, GMDS, GMFB, GMFG, GMPR2, GNAI3, GNG5, GOLGA3, GOLGA5, GOLT1B, GOSR2, GPATCH2L, GPCPD1, GPR108, GPR137, GPR160, GPR61, GRB2, GSG1, GSK3B, GSKIP, GTF2H1, GUCD1, GYG1, H2AJ, H2AZ1, H2BC12, H3-3A, HCN1, HCST, HDAC1, HDDC2, HDHD2, HECTD1, HELQ, HES1, HEY2, HHEX, HIPK3, HIRA, HIVEP3, HK1, HLCS, HMG20A, HMGN1, HMGN2, HNRNPA3, HNRNPAB, HNRNPF, HNRNPH1, HNRNPL, HNRNPLL, HNRNPUL1, HSP90AB1, HSPA8, HSPA9, HSPD1, ICAM1, ICAM2, IER2, IFT74, IFT80, IKZF4, IL18R1, IL1RAP, IL27RA, IL4R, INAFM1, ING1, ING5, INTS1, INTS13, IPO7, IRS1, IRS2, ISLR2, ISY1, ITCH, ITGA4, ITGB1BP1, ITPRIP, ITSN2, JAK1, JAK2, JARID2, JMJD6, JOSD2, KAT5, KAT6A, KAZALD1, KBTBD2, KCNK13, KCNN4, KCTD10, KCTD15, KDM4B, KDM5A, KIF5B, KIF9, KLF12, KLHDC2, KLHDC4, KLHL24, KMT2B, KMT5A, KMT5B, KYAT1, LAMC1, LARP1B, LAT, LBR, LCLAT1, LDAH, LDB1, LDHA, LDLRAD4, LEMD3, LEPROTL1, LIMD2, LIPT1, LITAF, LRCH3, LRIF1, LRRC20, LRRC57, LRRC61, LSM1, LSM4, LTO1, LY6E, LY75-CD302, LYL1, MADD, MAGEF1, MAGI1, MAGI3, MAML3, MAN1C1, MANBAL, MAP1LC3B2, MAP2K2, MAP3K13, MAP3K7, MAP4K4, MAP7, MAPK8IP3, MAPKAP1, MARK4, MAST2, MCAT, MCCC1, MCM4, MCM7, MCTP2, MEAF6, MEF2A, MEIG1, METTL21A, METTL23, METTL25B, MFAP1, MFNG, MGAT1, MGST2, MIDEAS, MIER1, MIMS1, MINDY3, MLKL, MLX, MMAA, MOAP1, MOCS3, MON1B, MORC3, MPZL3, MRPL24, MRPL34, MRPS28, MSRA, MTA1, MTDH, MTG2, MTMR14, MTMR9, MTRF1L, MUL1, MVB12A, MYL12A, MYL12B, MYL5, MYOM2, N4BP2, NAT14, NBEAL2, NCAPD2, NCBP2, NCOA2, NCOR2, NCR3LG1, NDUFS3, NECTIN2, NEDD1, NF2, NFATC1, NFIB, NFKB2, NFKBIZ, NGFR, NHLRC2, NIBAN3, NOSIP, NPTX1, NR1H2, NR4A2, NR5A1, NSD3, NSUN2, NT5C, NTAQ1, NUCLEOLIN, NUDT19, NUDT6, NUP54, NUTM1, OARD1, ODAD1, ODAD3, ODF1, ODF2, OGA, OGFOD2, OPA1, OR11H1, OR11H12, ORC2, OSM, OSTM1, OTUD7B, OXSR1, P2RX1, P4HB, PAFAH1B2, PAIP2, PANK2, PARK7, PATL1, PC, PCK2, PCTP, PCYT2, PDCD4, PDCD6, PDE12, PDLIM7, PDSS1, PECR, PEX2, PEX6, PEX7, PFN1, PFN2, PGS1, PHF19, PHF7, PHIP, PHKB, PIK3C2B, PIK3CA, PIK3IP1, PIKFYVE, PIP4P2, PISD, PITPNM2, PLEC, PLEKHA3, PLEKHG2, PLGRKT, PLS3, PLSCR1, PLVAP, PLXND1, PNKP, PNRC2, POGK, POLDIP3, POLR1B, POLR2H, POLR3H, POMP, POTEA, PPAN, PPARD, PPCDC, PPID, PPIG, PPIL2, PPIL4, PPM1G, PPP1R12A, PPP1R15B, PPP1R16A, PPP1R16B, PPP1R9B, PPP2R1A, PPP2R3C, PPP2R5A, PPP3CA, PPP4C, PPP6C, PPTC7, PRKAA1, PRKAG1, PRKAR1A, PRKD2, PRMT2IP, PRMT3, PRODH2, PROS1, PROSER3, PRP4K, PRPF38B, PRR5L, PRRC2B, PSMA8, PSMB1, PSMD12, PSMD13, PSMD2, PTBP3, PTER, PTGES, PTGS1, PTK2, PTK2B, PTP4A1, PTP4A3, PTPN11, PTPN18, PTPN23, PTPN6, PTPRH, PTRHD1, QPRT, QSER1, RAB11FIP1, RAB1B, RAB32, RAB5IF, RAB6C, RABEP2, RABGGTA, RABIF, RAC2, RACK1, RAD23A, RAD52, RAI14, RARA, RASGRP2, RASIP1, RASSF2, RAVER1, RBCK1, RBL2, RBM22, RCOR1, REPIN1, RER1, REX1BD, REXO4, RFC4, RFESD, RGL2, RHNO1, RHOBTB3, RIC1, RIMBP3B, RIPOR3, RNF121, RNF166, RNF4, RNF44, ROCK1, RPA2, RPF2, RPIA, RPL10, RPL15, RPL28, RPL32, RPL6, RPL8, RPN1, RPS14, RPS19, RPS21, RPS26, RPS27, RPS6KA1, RPSA, RRAGA, RRP12, RTRAF, RUSF1, RWDD2B, RXYLT1, S100PBP, SAG, SAMD14, SAMD4A, SAMD8, SART1, SAXO4, SCAMP3, SCAMP4, SCFD1, SCFD2, SCUBE1, SCYL3, SDE2, SEC14L1, SEC16A, SECISBP2, SELENON, SELENOS, SENP1, SENP7, SERP1, SERPINB1, SERPINB8, SERTAD1, SETD7, SETX, SF3A1, SFSWAP, SFT2D3, SH2B3, SH3BGRL3, SH3BP2, SH3PXD2A, SHANK3, SHC1, SIPA1, SKI, SLAIN2, SLC10A2, SLC1A5, SLC25A26, SLC25A46, SLC25A6, SLC30A6, SLC33A2, SLC35B1, SLC35D1, SLC35E1, SLC35F6, SLC35H1, SLC38A11, SLC38A2, SLC39A10, SLC39A11, SLC39A6, SLC39A9, SLC3A2, SLC44A2, SLC50A1, SLC75A1, SLC7A10, SLCO4A1, SLURP1, SMAP1, SMARCA2, SMARCAD1, SMC1A, SMG7, SMUG1, SMYD2, SMYD5, SNF8, SNIP1, SNRNP35, SNRPA1, SNRPB, SNRPB2, SNRPC, SNRPD1, SNU13, SNUPN, SNX1, SNX3, SP2, SP3, SPAG6, SPATA33, SPATS2, SPCS1, SPCS3, SPI1, SPOUT1, SPPL2A, SPRED1, SPRED2, SPRY2, SRP9, SRPRA, SRSF5, SS18, ST3GAL1, ST8SIA6, STAT1, STAT3, STAT6, STAU1, STK10, STK11IP, STK24, STK35, STK40, STRN, STRN4, STX5, STXBP5, SUB1, SUDS3, SUFU, SUPT3H, SUPT4H1, SUPT5H, SURF4, SURF6, SYNJ2, SYT2, SYVN1, TAF1B, TANK, TASOR2, TBC1D14, TBC1D4, TBK1, TBKBP1, TCF20, TCF4, TCOF1, TET3, TEX10, TFCP2, TGFA, TGFB1, TGFBR2, TGOLN2, THAP1, TIAL1, TIMM23, TIMM23B, TINF2, TIPARP, TKFC, TLN2, TLNRD1, TM2D3, TM6SF1, TM7SF3, TM9SF1, TMBIM4, TMBIM6, TMED8, TMEM131L, TMEM170A, TMEM216, TMEM223, TMEM225B, TMEM230, TMEM39B, TMEM51, TMEM62, TMEM72, TMEM87B, TMEM91, TMIGD3, TNNI3, TNPO3, TNRC6A, TOMM6, TOR1A, TOR1B, TOR4A, TP53BP2, TPBG, TPD52L2, TPK1, TPM1, TPM3, TPRA1, TPRG1L, TPSD1, TPTE, TRA2B, TRAF1, TRAPPC10, TRAPPC14, TRERF1, TRIM11, TRIM25, TRIM41, TRIM44, TRIM58, TRIM8, TRIP12, TRIR, TRMT6, TRNT1, TSEN54, TSG101, TSPAN4, TSSC4, TSSK3, TTC12, TTF1, TTPAL, TUBA4A, TUT4, TUT7, TWF1, TXLNA, TXN2, U2AF1, U2AF2, UBA2, UBA52, UBC, UBE2B, UBE2I, UBE2Q1, UBE2V2, UBE4A, UBFD1, UBIAD1, UBLCP1, UBR1, UBXN2B, UBXN8, UFD1, UGGT1, UGP2, UHMK1, UIMC1, ULBP2, UNC50, UNC93B1, URM1, USE1, USP33, USP39, USP4, USP48, UTP18, VASP, VDAC3, VPS16, VPS26C, VPS37B, VPS37C, WASF1, WBP2, WDR1, WDR37, WDR45, WDR45B, WDR55, WDR90, WDR93, WEE1, WFS1, WRNIP1, WT1, XKR8, XPNPEP1, XPO6, XRCC5, XRN2, YAP1, YBEY, YJEFN3, YJU2, YTHDC1, YTHDF2, YWHAB, YWHAZ, YY1, ZBED5, ZBTB2, ZBTB21, ZBTB37, ZBTB45, ZC3H11A, ZC3H12C, ZC3H18, ZC3HAV1, ZFAND3, ZFAT, ZFC3H1, ZFP14, ZFP36, ZFPM1, ZMAT3, ZMYND8, ZNF136, ZNF180, ZNF181, ZNF20, ZNF239, ZNF24, ZNF251, ZNF263, ZNF274, ZNF276, ZNF335, ZNF34, ZNF384, ZNF397, ZNF407, ZNF410, ZNF425, ZNF45, ZNF473, ZNF487, ZNF507, ZNF518A, ZNF530, ZNF549, ZNF558, ZNF596, ZNF621, ZNF622, ZNF623, ZNF627, ZNF629, ZNF653, ZNF668, ZNF687, ZNF69, ZNF696, ZNF7, ZNF707, ZNF75A, ZNF763, ZNF77, ZNF778, ZNF787, ZNF792, ZNF805, ZNF837, ZNF875, ZNRD2, ZSCAN25, ZWILCH, ZZEF1, ZZZ3
